Paper: PMC9038080
Gene lists read by software from the paper's tables and supplementary files (Rummagene). Names were converted to human gene symbols, whatever the organism studied; row order is not kept.

Column: fonc-12-877796.nxml--Gene
Caption: that ERRFI1 and ROR1 could be used as independent predictors of patient prognosis ( **Table 3**)  Multivariate cox analysis of genesBCL6CCNA1EPB41L4BERRFI1LRRC40NEBLROR1
Genes (7): CCNA1, NEBL, BCL6, EPB41L4B, LRRC40, ROR1, ERRFI1
